Paper: PMC10522422 (part 2 of 2)
Source: Rummagene, which extracts columns of genes from supplementary tables. Genes are given as human symbols even where the study used another organism, and not in the table's order.

Column: 3804605.f1.xlsx-LOUCY-OVERLAP_GENES
Caption: Putative super enhancers identified in each of the 7T-ALL cell lines  Click here for additional data file
Genes (342): ABCA4, ABCG1, ABHD17B, ACTN4, ADA, ADCYAP1, ADD3, ADGRG3, AFF1, AFF3, AHI1, AKAP13, AKAP9, AKNA, ALK, ALOX5AP, ANGPT1, ANKFN1, ANKRD22, ANKRD28, ANKS1A, ANTXR2, ANXA3, APBA2, ARHGAP10, ARHGAP25, ARHGAP26, ARHGDIB, ARHGEF3, ARHGEF7, ARID5B, ARK2N, ARPP21, ARSG, ASB4, ASPH, ATG13, ATP11B, ATP12A, ATP2A2, ATP2B4, ATP9A, B3GNT2, BAALC, BABAM2, BCAS4, BCL2, BCR, BIN2, BLK, BNC2, C2CD2, CABCOCO1, CACNB1, CAPG, CAPZB, CCNA1, CCND3, CCR7, CD244, CD28, CD34, CD58, CD69, CD82, CD96, CDCP1, CDH4, CDK6, CDKAL1, CELF2, CELF4, CHN2, CHST11, CHST12, CNIH3, CNR2, CNST, COL25A1, COMMD1, CRYGS, CTSE, CUEDC1, CYTH1, CYTH4, DAB1, DAD1, DEPTOR, DMBT1, DMD, DNAJB12, DOCK10, DPYD, DUS2, DUSP10, E2F3, ELF1, ELOVL5, ELOVL6, ERG, ESYT2, ETS1, ETV6, EVL, EXOC4, EYS, FAM117A, FGR, FLT1, FMNL1, FOXN3, FOXP1, FYB1, FZD6, GALNT2, GAS7, GDF10, GFRA1, GLIS1, GNAQ, GNB5, GOLIM4, GPR65, GRAP2, HADH, HDC, HECW2, HEMGN, HHIP, HMBOX1, HOPX, HORMAD2, HPGDS, HSD17B12, HSH2D, HTRA1, ICAM2, IFI16, IFNAR2, IGLL1, IKZF1, IL10, IL18R1, IL18RAP, IL1RAP, INPP5A, IRS2, ITGA4, ITPKB, JAK1, JARID2, JCAD, KANK1, KAT6B, KCNQ1, KIF21B, LAMA3, LASP1, LCP1, LCP2, LDLRAD4, LGALS12, LIAT1, LIMS1, LINGO2, LIPC, LRP1B, LRRC28, LRRC8C, LSM4, M1AP, MACF1, MACROH2A1, MAML3, MAP1LC3B2, MAP3K8, MAPK14, MAPKAPK3, MBP, MCTP2, MED12L, MEF2C, MGAT5, MGLL, MIDEAS, MMP16, MMP20, MSI2, MTX3, MVB12B, MYB, MYEOV, MYH9, MYO18A, MYO5C, MYT1L, NAV2, NCK2, NDST3, NECTIN1, NFASC, NPTX2, NRP2, NSMCE1, NTM, OSBPL3, PAG1, PBXIP1, PCNX1, PDIK1L, PDLIM1, PER3, PEX14, PHB1, PHLPP1, PID1, PIK3R1, PLCB1, PLCH1, PLEKHA2, PLEKHA6, PPARA, PPCDC, PPP6R1, PRKCE, PRKCH, PRKCQ, PRR5L, PRUNE2, PSMA6, PTEN, PTGER4, PTK2B, PTPN6, PTPRC, PTPRR, PXK, QSOX1, RAB27A, RAC2, RAD51B, RAP1GAP2, RAPGEF1, RARA, RBM28, RCBTB2, RCSD1, RFX1, RGS18, RGS9, RHEX, RHOH, RIN3, RNF187, RNF220, RNLS, RORA, RPTOR, RUNX1, RUNX2, RUNX3, S100A11, S100Z, SCN4A, SDK2, SELL, SERINC5, SETBP1, SH3RF3, SIPA1L1, SIPA1L3, SLC12A6, SLC14A2, SLC24A3, SLC37A1, SLC44A1, SLC5A12, SMAD3, SMG6, SMIM3, SMYD3, SNTB1, SORBS1, SOX13, SOX4, SPINK2, SPMIP7, SPTBN1, SRGAP3, SSBP2, ST18, ST3GAL1, STARD9, STOML1, STT3B, SUFU, SUSD6, SYK, SYTL2, TBC1D10A, TBC1D2B, TBKBP1, TEC, TESC, TESPA1, TET3, TGFBR2, TMIGD3, TMSB4X, TNFAIP8, TOX, TPM4, TSPAN7, TTC9, TXNRD2, UBAC2, UBASH3B, UBR4, UBXN11, UMAD1, UMODL1, UPB1, VAV3, VCL, VMP1, VPREB1, WIPF1, WT1, XBP1, XYLT1, ZBTB16, ZCCHC7, ZFP36L1, ZFPM2, ZMIZ1, ZMYND8, ZNF385B, ZNF521, ZNF595, ZNF683, ZNRF1, ZSCAN25

Column: 3804605.f1.xlsx-LOUCY-CLOSEST_GENE
Caption: Putative super enhancers identified in each of the 7T-ALL cell lines  Click here for additional data file
Genes (483): ABCA1, ABCA4, ABCG1, ABHD17B, ACTL9, ACTN4, ADA, ADCYAP1, ADGRG1, ADORA2A, ADORA3, ADRB1, AFF1, AFF3, AGR3, AKAP11, AKNA, ALK, ALOX5AP, AMZ1, ANAPC7, ANGPT1, ANKFN1, ANKRD22, ANKRD28, ANTXR2, ANXA1, APBA2, APOA1, APOBEC3G, ARHGAP1, ARHGAP25, ARHGAP32, ARHGDIB, ARHGEF3, ARHGEF7, ARID5B, ARK2N, ARL5C, ARPP21, ARSG, ASB4, ASPH, ATP12A, ATP2B4, ATP9A, AVPR1B, B3GALNT1, B3GNT2, BCAS4, BCL2, BCR, BIN2, BNC2, BNIP2, BTBD3, BTG2, C10orf105, C17orf67, C20orf203, CABCOCO1, CAPG, CAPZB, CASTOR1, CAT, CC2D2B, CCL1, CCNA1, CCND3, CCR7, CCR8, CD200, CD244, CD28, CD34, CD69, CD79B, CD82, CD96, CDC42EP3, CDCP1, CDH4, CDK6, CDKAL1, CDKN2AIP, CDPF1, CDT1, CELF2, CELF4, CHST11, CHST12, CHSY1, CIROZ, CLEC2B, CNIH3, CNR2, CNST, CNTN6, CNTNAP5, COL14A1, COMMD1, CPB2, CROCC, CRTAM, CRYBA4, CRYGS, CSK, CSMD3, CTCF, CTHRC1, CTSE, CUX1, CXCL8, CXCR4, CYP51A1, CYRIA, CYTH1, CYTH4, DAB1, DAD1, DAOA, DARS1, DCAF4L2, DCUN1D1, DDIT4, DENND3, DEPTOR, DMBT1, DNAJB12, DNAJB6, DNAJC5B, DOCK10, DOK1, DRC7, DUSP10, DUSP29, E2F3, ELF1, EMID1, EMP3, EPS8L3, ERG, ESYT2, ETNPPL, ETS1, ETV6, EVI2B, EVL, FAM117A, FAM133B, FAM9C, FBXO15, FBXO48, FCHSD2, FCRL5, FGR, FHIP2A, FIBIN, FKBP5, FLI1, FLT1, FMNL1, FNDC3B, FOS, FOSL2, FTHL17, FYB1, GALNT2, GAS7, GCNT1, GDF10, GFRA1, GIMAP2, GLIS1, GNA15, GNAI1, GNAQ, GNB1L, GNB5, GOLIM4, GOLT1A, GPR174, GPR65, GRAP2, GRHPR, GSE1, GZMA, HADH, HDC, HEMGN, HK2, HKDC1, HMBOX1, HOPX, HOXB6, HPGDS, HS6ST1, HSD17B12, HSH2D, HTRA4, ICAM2, IFI16, IFITM3, IFNAR2, IGLL1, IKZF1, IL10, IL12RB2, IL18RAP, IL1RAP, INHBA, INO80D, INPP5A, INSR, INTS1, IRX5, ITGA4, ITGA6, ITGB1, ITPKB, JAK1, JARID2, JCAD, KANK1, KCNQ1, KDM8, KIF21B, KL, KRR1, KYNU, LAMA3, LCP1, LCP2, LDHD, LDLRAD4, LGALS12, LGMN, LIAT1, LIMS1, LPAR6, LPIN2, LPP, LRP1B, LRRC8C, LSM4, LYL1, LYN, MACF1, MACROH2A1, MAML3, MAP1LC3B2, MAP3K1, MAP3K8, MAPK13, MAPKAPK2, MAPKAPK3, MBP, MCHR2, MCTP2, MED12L, MED9, MEF2A, MEF2C, MGAT5, MGLL, MICAL2, MMP7, MN1, MORN3, MRM1, MRPL16, MRPL46, MRPS23, MTX3, MYB, MYEOV, MYO18A, MYO18B, MYSM1, NAA11, NCK2, NECTIN1, NEK6, NEUROD1, NFASC, NFATC3, NHLRC2, NNMT, NPTX2, NRP2, NRROS, NSMAF, NTPCR, OCSTAMP, OLIG1, OR9A2, OSBPL3, OSBPL9, PAG1, PALM2AKAP2, PBXIP1, PCNX1, PDCD6IP, PDHX, PDIK1L, PDLIM1, PDZD8, PELI2, PEX14, PFKP, PGBD5, PHB1, PHLPP1, PID1, PIK3R1, PLCB1, PLCH1, PMAIP1, PPCDC, PPIF, PPM1B, PPP6R1, PRDM15, PRDM8, PRKCE, PRKCQ, PRR23E, PRR5L, PRSS2, PRUNE2, PSMA6, PSME3IP1, PTEN, PTGER4, PTK2B, PTPN6, PTPRB, PTPRC, PTPRR, PXDN, PXK, QTMAN, RAB27A, RAB40AL, RAB7B, RAC2, RAD51B, RAP1GAP2, RAPGEF1, RARA, RCBTB2, RCSD1, RFX1, RGS18, RGS9, RHOH, RIN3, RIPOR2, RNASEH2B, RNF168, RNF187, RNF220, RNF24, RNLS, ROBO2, RPA3, RPS14, RSL24D1, RSPH1, RTN4, RUNX1, RUNX2, RUNX3, RYBP, S100A11, S100Z, SASH3, SAXO6, SDK2, SEC14L1, SELL, SEMA4D, SERINC5, SERPINB1, SH3BGRL3, SIPA1L1, SIPA1L3, SLA, SLC12A6, SLC14A2, SLC22A11, SLC25A24, SLC30A10, SLC37A1, SLC39A10, SLC44A1, SLC45A3, SLC5A12, SLCO4A1, SMAD3, SMG6, SMIM3, SMURF2, SMYD3, SOX13, SOX4, SPIN1, SPINK2, SPMIP7, SPRY2, SPTBN1, SRSF5, SRSF6, SSBP2, ST18, ST3GAL1, ST6GAL1, STARD9, STAT5A, STOML1, STT3B, SUCNR1, SUN5, SYK, SYN3, SYPL1, SYTL2, TAB3, TBC1D2B, TBKBP1, TCL1A, TCP11, TEC, TENT5A, TESC, TESPA1, TET3, TGFBR2, TLE3, TMEM260, TMPRSS13, TMSB4X, TNFAIP8, TNFRSF1A, TOP1, TOX, TPM4, TRAF1, TRH, TRIB2, TRIM8, TSPAN7, TTC9, UBAC2, UBASH3B, UBR4, UPB1, UTS2, VAV3, VCL, VPREB1, VSIR, WIPF1, WNK1, WT1, XBP1, XCL2, XYLT1, ZBTB16, ZCCHC7, ZDHHC19, ZFP36L1, ZFP36L2, ZFPM2, ZMIZ1, ZMYND8, ZNF217, ZNF385B, ZNF521, ZNF595, ZNF683, ZSCAN25, ZYX

Column: 3804605.f1.xlsx-MOLT-3-OVERLAP_GENES
Caption: Putative super enhancers identified in each of the 7T-ALL cell lines  Click here for additional data file
Genes (165): ABCA4, ABCG1, ABHD17B, AFF1, AHI1, ANKFN1, ANKS1A, APBB1IP, ARHGAP25, ARHGDIB, ARHGEF3, ARPP21, ARSG, ATP6V1B2, ATP8A2, BST1, C17orf67, C6orf89, CABCOCO1, CAMK1D, CCND3, CD1A, CD1C, CD2, CD34, CD3E, CD47, CD69, CD8B, CDK6, CFTR, CHFR, CHST11, CR2, CUX1, CYTH1, DAB2IP, DIAPH1, DNTT, ELF1, ELOVL5, ELP3, ERG, ETS1, ETV6, EVL, EXOC4, FAM117A, FAM78A, FAT1, FGD5, FHIT, FMNL1, FTO, FYB1, GALNT2, GAS7, GASK1A, GFRA1, GNAQ, GRAP2, HDAC7, HHIP, HIVEP3, HYDIN, ICAM2, IFNAR2, IGF1R, IGLL1, IKZF1, IKZF3, INSIG1, IRF2BP2, ITGAE, ITPR1, JAKMIP1, LCP2, LRRC38, MACROD2, MAL, MAML3, MFHAS1, MND1, MYO18A, MYT1L, NCOR2, NDST3, NEIL3, NFE2, NINJ2, NOTCH1, NSMCE2, NTPCR, NTSR1, NUCB2, OR10T2, OSTF1, PAG1, PELI2, PEX5L, PIEZO1, PITPNM2, PRKCA, PRKCH, PSAP, PSMA6, PTP4A2, PTPN3, PTPRC, PTPRN2, RBCK1, RBM33, RCSD1, REPIN1, RGS10, RHBDD1, RHOH, RIPK4, RNLS, RPTOR, RUFY3, SATB1, SCN3A, SEMA4D, SERINC5, SH3TC1, SHQ1, SLC14A2, SOX4, SPRED2, SPRY1, SPTBN1, SRPK2, SSBP2, SSH2, ST8SIA4, TBC1D10A, TBC1D2B, TBCD, TCF7, TFDP2, THEMIS, TMEM131L, TMEM132D, TMEM236, TMSB4X, TNFAIP8, TOP1MT, TOX, TSPAN7, TTC7A, TXNRD2, UGT3A2, USP44, UST, UTRN, VAV3, VIPR2, VPS13D, WT1, ZC3HAV1, ZMIZ1, ZNF217, ZNF496, ZNRF1

Column: 3804605.f1.xlsx-MOLT-3-CLOSEST_GENE
Caption: Putative super enhancers identified in each of the 7T-ALL cell lines  Click here for additional data file
Genes (282): ABCA1, ABCA4, ABCG1, ABHD17B, ACOT11, ACVR2B, ADGRG1, AFF1, AHI1, AKNA, ALDH3B2, ANAPC1, ANKFN1, ANTXRL, APBB1IP, ARHGAP25, ARHGDIB, ARHGEF3, ARL4C, ARPP21, ARRDC5, ARSG, B3GNT2, BAHCC1, BCL2L14, BCL7A, BHLHE23, BNIP2, C10orf105, C17orf67, C20orf203, C6orf89, CABCOCO1, CBFA2T3, CCND3, CCR9, CD1A, CD1C, CD1D, CD1E, CD2, CD34, CD38, CD3D, CD3E, CD40LG, CD47, CD69, CD84, CD8A, CDK6, CDKN1B, CFAP20DC, CFTR, CHST11, CR2, CRYGS, CTCF, CUX1, CXCR4, CYTH1, DAB2IP, DDIT4, DENND2D, DGKA, DIAPH1, DNAJC5B, DNTT, DUSP16, EDEM1, EGFL7, ELF1, ELOVL5, ELP3, ERAP1, ERG, ETS1, ETV6, EVI2B, EVL, EVPL, F13A1, FAM117A, FAM133B, FAM78A, FAM9C, FGR, FKBP5, FMNL1, FXYD2, FYB1, GALNT2, GALNT6, GAS7, GASK1A, GCSAM, GFI1, GFRA1, GFRA4, GIMAP2, GIMAP5, GNA15, GNAQ, GNB1L, GOLGA3, GOLGA6L2, GPR17, GPR174, GRAMD4, GRAP2, GRK2, HADH, HASPIN, HDAC4, HDAC7, HIVEP3, HS6ST1, HYDIN, ICAM2, IFNAR2, IGFBP2, IGLL1, IKZF1, IKZF3, INSIG1, IRF1, IRF2BP2, ITGA4, ITGB2, ITM2A, ITPR2, JAKMIP1, LAT, LCP2, LCT, LDHD, LDLRAD4, LEF1, LRRC38, LZTS1, MACROD2, MAL, MAML3, MBNL1, MCFD2, MCHR1, MDFI, MDM4, MFHAS1, MKRN3, MND1, MORN3, MTIF3, MTNR1A, MYO18A, MZB1, NCOR2, NDST3, NEIL3, NFATC3, NFE2, NINJ2, NREP, NSMAF, NTPCR, NTSR1, NUCB2, NXPE2, OGN, OR10T2, ORAI2, OSTF1, PAG1, PALM2AKAP2, PELI2, PEX5L, PFKP, PGBD5, PGPEP1L, PIEZO1, PITPNM2, PLGLB1, POLM, PPM1A, PRKCH, PRKCQ, PRR23E, PRSS2, PSAP, PSMA6, PTCRA, PTMA, PTP4A2, PTPN3, PTPRC, PTTG1IP, PVRIG, PXDN, RAD21, RAG2, RBCK1, RCBTB2, RCSD1, REPIN1, RGPD2, RGS10, RHBDD1, RHOH, RIPK4, RNASEH2B, RNF112, RNF44, RNLS, RPTOR, RTN4, RUFY3, SATB1, SEMA4D, SERINC5, SERPINB1, SH2D1A, SH3TC1, SHH, SHISA2, SHQ1, SLA, SLC14A1, SLC25A38, SLC38A11, SLC39A10, SLFN5, SOX4, SPOCD1, SPP2, SPRED2, SPRY1, SPTBN1, SRPK2, SSBP2, SSH2, ST8SIA4, STAT5A, SYPL1, TASP1, TBC1D10A, TBC1D2B, TCF7, TCFL5, TCP11, TEX44, TFDP2, THEMIS, TK2, TMEM131L, TMEM236, TMPRSS3, TMSB4X, TNFAIP8, TNFRSF1A, TOP1, TOP1MT, TOX, TRAF3IP2, TRIB1, TSHR, TSPAN7, UGT3A2, USP44, UTRN, VANGL1, VIPR2, WDR1, WT1, XPNPEP2, ZAP70, ZC3HAV1, ZMIZ1, ZNF217, ZNF429, ZNF438, ZNF496, ZNF750

Column: 3804605.f1.xlsx-MOLT-4-OVERLAP_GENES
Caption: Putative super enhancers identified in each of the 7T-ALL cell lines  Click here for additional data file
Genes (160): ABCA4, ABCG1, ABHD17B, ADA, AFF1, AKNA, ANKFN1, ANP32A, ANP32B, APBB1IP, ARHGDIB, ARHGEF3, ARID1A, ARPP21, ARSG, ATP6V1B2, ATP8A2, BAHCC1, BCL2L1, C6orf89, CABCOCO1, CAMK1D, CCDC69, CCL1, CCND3, CD1A, CD1B, CD1C, CD1E, CD2, CD34, CD58, CD69, CD82, CD8B, CDK6, CHST11, CUX1, CYTH1, DAB2IP, DIDO1, DNAJB12, DNTT, ELF1, ELOVL5, ELP3, ERAP1, ERG, ETS1, ETV6, EVL, EXOC4, FAM117A, FARS2, FAT1, FGD5, FGR, FMNL1, FNBP1, FTO, FYB1, GALNT2, GAS7, GASK1A, GFI1, GFRA1, GIMAP2, GNAQ, GPR68, GRAP2, GRK2, H4C2, HDAC7, HHIP, HIVEP3, ICAM2, IGF1R, IGLL1, IKZF1, ITGA4, ITGAE, JAKMIP1, KANK1, LCP2, LRRC2, LRRC38, MACROD2, MAL, MIDEAS, MSI2, MYB, MYO18A, NDST3, NEIL3, NINJ2, NOL4L, NOP53, NOTCH1, NTSR1, NUCB2, OR10T2, PEX5L, PIEZO1, PRKCA, PRKCH, PRKCQ, PSAP, PSMA6, PTP4A2, PTPN3, PTPRN2, RBM33, RCBTB2, RCSD1, RGS10, RHBDD1, RHOH, RIPOR1, RNF44, RNLS, RPTOR, RUNX1, SCUBE1, SEMA4D, SERINC5, SLC45A4, SOX4, SPRED2, SPTBN1, SRP68, SRPK2, TBC1D10A, TBC1D2B, TCF7, TENM1, TGFBR2, TMEM131L, TMEM132D, TMEM236, TMSB4X, TNFAIP8, TOX, TPM4, TSHR, TSPAN7, TTC7A, TXNRD2, UBASH3A, UGT3A2, UMODL1, USP7, VIPR2, VPS13D, WT1, WWOX, XBP1, ZAP70, ZMIZ1, ZNF217, ZNRF1

Column: 3804605.f1.xlsx-MOLT-4-CLOSEST_GENE
Caption: Putative super enhancers identified in each of the 7T-ALL cell lines  Click here for additional data file
Genes (212): ABCA4, ABCG1, ABHD17B, ACOT11, ACTG1, ACVR2B, ADA, AFF1, AKNA, ANAPC1, ANKFN1, ANP32A, ANP32B, APBB1IP, APOLD1, ARHGDIB, ARHGEF3, ARID1A, ARL4C, ARPP21, ARSG, B3GNT2, BAHCC1, BCL2L14, BNIP2, C10orf105, C20orf203, C6orf89, CABCOCO1, CASTOR1, CCDC69, CCL1, CCND3, CCR8, CCR9, CD1A, CD1B, CD1C, CD1E, CD2, CD34, CD38, CD40LG, CD53, CD69, CD82, CDK6, CHST11, CTCF, CUX1, CXCR4, CYTH1, DAB2IP, DENND2D, DNAJB12, DNAJC5B, DNTT, ELF1, ELOVL5, ELP3, ERAP1, ERG, ETS1, ETV6, EVL, EVPL, FAM117A, FAM9C, FGR, FKBP5, FMNL1, FXYD2, FYB1, GALNT2, GAS7, GASK1A, GDF10, GFI1, GFRA1, GIMAP2, GIMAP5, GNA15, GNAQ, GNB1L, GPR17, GPR174, GPR68, GRAMD4, GRAP2, GRK2, H2BC21, H3C11, H4C2, HADH, HASPIN, HDAC4, HDAC7, HIVEP3, ICAM2, IGLL1, IKZF1, IL4, ITGA4, JAKMIP1, KANK1, LAT, LCP2, LDHD, LDLRAD4, LEF1, LRRC38, LZTFL1, LZTS1, MAF, MAL, MCFD2, MCHR1, MTNR1A, MYB, MYO18A, MZB1, NCOR2, NEIL3, NINJ2, NSMAF, NTSR1, NUCB2, OR10T2, ORAI1, ORAI2, PALM2AKAP2, PEX5L, PFKP, PGBD5, PGPEP1L, PIEZO1, PITPNM2, PPM1A, PRKCH, PRKCQ, PRSS2, PSAP, PSMA6, PTP4A2, PTPN3, PVRIG, RAD21, RCBTB2, RCSD1, RGS10, RHBDD1, RHOH, RHOU, RNASEH2B, RNF44, RNLS, RUNX1, SASH3, SEMA4D, SERHL2, SERINC5, SERPINB1, SH2D1A, SHH, SHISA2, SLA, SLAMF6, SLC35G3, SLC38A11, SLC45A4, SLC4A8, SOX4, SPP2, SPRED2, SPTBN1, SRPK2, STAT5A, SUN5, SYPL1, TASP1, TBC1D2B, TCF7, TCFL5, TEX44, TGFBR2, TMEM131L, TMEM132D, TMEM236, TMPRSS3, TMSB4X, TNFAIP8, TNFRSF1A, TOP1, TOX, TPM4, TSHR, TSPAN7, TTLL12, UBASH3A, UGT3A2, UMODL1, USP7, VANGL1, VSX1, WDR1, WT1, XBP1, ZAP70, ZFP36L2, ZMIZ1, ZNF217, ZNF438

Column: 3804605.f1.xlsx-P12-ICHIKAWA-OVERLAP_GENES
Caption: Putative super enhancers identified in each of the 7T-ALL cell lines  Click here for additional data file
Genes (110): ABCA4, ABCB10, ADA, AHI1, ANKFN1, ANKS1A, ARID1A, ARPP21, ARSG, BACH2, BAHCC1, BCL2, BCL2L1, BTN3A2, C17orf67, CABCOCO1, CCDC69, CCND3, CD1B, CD34, CD47, CD96, CDK6, CHST11, CRTC3, DAD1, DIAPH1, DNAJB12, ELF1, ELOVL4, ELOVL5, EPS15L1, ETS1, ETV6, EVL, FADS2, FAT1, FCHSD2, FGR, FMNL1, FTO, FYB1, GAB2, GALNT2, GAS2, GAS7, GNAQ, HHIP, HIVEP3, HYDIN, IGLL1, IKZF1, IKZF2, IRF2BP2, IRX3, JAKMIP1, LCP2, LMO2, MACF1, MDM4, MICAL2, MYB, NEK7, NREP, NTSR1, NUCB2, PAG1, PCBP3, PDE3B, PELI2, PEX5L, PIEZO1, PIK3R1, POLM, PRKCH, PSMA6, PTP4A2, PTPRC, PTPRN2, PTPRU, PXK, RBCK1, RCBTB2, RCSD1, RHEX, RHOH, RNF187, RNF44, RNLS, RPTOR, RUNX1, SERINC5, SLAMF1, SLC14A2, SMAD6, SPRED2, SPTBN1, ST8SIA4, STARD3NL, STIM1, TCF7, TFDP2, TMSB4X, TNFAIP8, TOX, TPM4, TSPAN7, USP44, WT1, ZNRF1

Column: 3804605.f1.xlsx-P12-ICHIKAWA-CLOSEST_GENE
Caption: Putative super enhancers identified in each of the 7T-ALL cell lines  Click here for additional data file
Genes (159): ABCA4, ABCB10, ADA, ANKFN1, ARID1A, ARL4C, ARPP21, ARSG, AVPR1B, BCL2, BCL7A, BNIP2, BTN3A2, C10orf105, C17orf67, C20orf203, CABCOCO1, CBFA2T3, CCDC69, CCND3, CCR8, CCR9, CD1B, CD34, CD47, CD96, CDK6, CHST11, CROCC, CRTC3, CTCF, CXCR4, CYRIA, DAD1, DDIT4, DENND2D, DIAPH1, DNAJC5B, EDEM1, ELF1, ELOVL4, ELOVL5, ERAP1, ETS1, ETV6, EVL, FADS2, FAM9C, FCHSD2, FGR, FKBP5, FMNL1, FYB1, GAB2, GALNT2, GALNT6, GAS2, GAS7, GFI1, GFRA4, GIMAP2, GJA10, GNAQ, GPR174, HDAC4, HIVEP3, HYDIN, IFI6, IGLL1, IKZF1, IKZF2, IRF2BP2, IRX3, ITGA4, JAKMIP1, KLF2, KRT2, LCP2, LDHD, LMO2, LZTFL1, MACF1, MBNL1, MDM4, MICAL2, MTIF3, MTNR1A, MYB, MYO18B, MZB1, NEK7, NFATC3, NREP, NTSR1, NUCB2, OR10T2, OR4E2, ORAI2, PAG1, PALM2AKAP2, PCBP3, PDE3B, PELI2, PEX5L, PIEZO1, PIK3R1, PITPNM2, POLM, PRKCH, PRSS2, PSMA1, PSMA6, PTP4A2, PTPRC, PTPRU, PXK, RAG2, RBCK1, RCBTB2, RCSD1, REPIN1, RHOH, RNASEH2B, RNF187, RNF44, RNLS, RUNX1, SELPLG, SEMA4D, SERINC5, SKAP1, SLA, SLAMF1, SLC14A1, SMAD6, SPOCD1, SPRED2, SPTBN1, SSBP3, ST8SIA4, STAT5A, TARP, TCF7, TCP11, TFDP2, TMSB4X, TNFAIP8, TOX, TPM4, TRAF3IP2, TSHR, TSN, TSPAN7, USP44, WT1, XPNPEP2, ZFP36L2, ZNF217, ZNF664
